Paper: PMC4523052
Gene lists read by software from the paper's tables and supplementary files (Rummagene). Names were converted to human gene symbols, whatever the organism studied; row order is not kept.

Column: v1.xml-TABLE_1-Unnamed_1
Genes (23): USH1C SMPX MYO6 TMC1 MYO15A TMPRSS3 DIAPH1 OTOF MYH9 POU4F3 TECTA EYA4 POU3F4 COCH MYO7A GSDME GJB2 OTOA AIFM1 PRPS1 CLDN14 STRC COL11A2

Column: v1.xml-TABLE_1-Unnamed_4
Genes (25): CDH23 GJB2 POU3F4 MYO15A GJB6 TMC1 KCNQ4 COL11A2 STRC POU4F3 GJB3 MYO6 TMPRSS3 EYA4 DIAPH1 TECTA OTOF CLDN14 OTOA SLC26A4 COCH MYH9 WFS1 USH1C MYO7A

Column: v1.xml-TABLE_2-Human_gene
Genes (30): KCNQ1 COL11A1 SLC26A4 SOX2 CLDN14 ACTG1 MYO6 PCDH15 NDP SLC26A5 ESPN COCH COL11A2 USH1C TMPRSS3 KCNQ4 MYO7A KCNE1 GJB2 USH2A CDH23 COL9A1 GJB6 COL4A3 GATA3 COL2A1 TECTA MYO15A EYA1 ADGRV1
